Gene lists read by software from the paper's tables and supplementary files (Rummagene). Names were converted to human gene symbols, whatever the organism studied; row order is not kept.

Genes (10): CCL2 CCL4 CCL5 CCR1 CCR5 CCR7 CCR9 CXCL10 CXCL2 CXCR3
Column: 1297-9716-44-87-S1.docx-0-Experiment_1
Caption: mRNA levels were measured relative to calibrator samples collected from pigs pre-infection. Additional file **1**  Additional file 1Comparison of changes in mRNA levels for chemokine and chemokine receptor genes at different dpi of pigs with high virulence ASFV isolate Benin 97/1 and low virulence ASFV isolate OURT88/3. Changes in mRNA levels of chemokine and chemokine receptor genes in porcine blood cells were estimated by real time RT PCR. Pigs were either uninfected or infected with different ASFV isolates, OURT88/3 or Benin97/1. In experiment 1 samples were taken 3 and 5 dpi and in experiment 2 at 3, 7, and in addition, for OURT88/3 infected pigs, at 14 and 20 dpi. mRNA levels for chemokine and chemokine receptor genes were quantified by real time RT-PCR. Changes in mRNA levels are shown as Log2 fold changes compared to samples collected pre infection to give the calibrator sample for each pig. A general linear model was used to analyse the data obtained for the levels of mRNA for different chemokine genes. A comparison was made between samples from pigs infected with the different isolates for each day post-infection. Means that do not share a letter are significantly different. Grouping information was derived using the Tukey method and 95% confidence. To take into account variation between pigs, all the uninfected samples at the different time points were used for comparison with samples from infected isolates  Click here for file

Paper: PMC3832245
